Paper: PMC9122932 (part 8 of 23)
Gene lists read by software from the paper's tables and supplementary files (Rummagene). Names were converted to human gene symbols, whatever the organism studied; row order is not kept.

Column: 41598_2022_12610_MOESM2_ESM.xlsx-Supplementary_Table_S9-Unnamed_479
Caption: of patients in the BKT cohort are shown in Table 1 and Supplementary Table **S1**  Supplementary Tables
Genes (12): TERT, SETMAR, LFNG, BRD4, SOX2, CDC20, PSMC3IP, PSMB10, NUP88, EIF2AK1, MAP2K1, MMP2

Column: 41598_2022_12610_MOESM2_ESM.xlsx-Supplementary_Table_S9-Unnamed_480
Caption: of patients in the BKT cohort are shown in Table 1 and Supplementary Table **S1**  Supplementary Tables
Genes (12): WEE2, PSMC1, EIF2AK2, ANAPC1, PES1, MMP9, SOX4, INTU, LIF, KIF14, GPSM2, TFAP4

Column: 41598_2022_12610_MOESM2_ESM.xlsx-Supplementary_Table_S9-Unnamed_481
Caption: of patients in the BKT cohort are shown in Table 1 and Supplementary Table **S1**  Supplementary Tables
Genes (12): PSMC2, MMP12, DISC1, CDC25A, ODF2, THAP12, LRP6, TFDP1, CEP85, SAC3D1, SOX11, ZFYVE26

Column: 41598_2022_12610_MOESM2_ESM.xlsx-Supplementary_Table_S9-Unnamed_482
Caption: of patients in the BKT cohort are shown in Table 1 and Supplementary Table **S1**  Supplementary Tables
Genes (12): PRL, TFDP2, WRAP73, PSMC3, MNAT1, CDC25B, GPR132, YTHDC2, LRP5, GPC3, SUZ12, BRCA1

Column: 41598_2022_12610_MOESM2_ESM.xlsx-Supplementary_Table_S9-Unnamed_483
Caption: of patients in the BKT cohort are shown in Table 1 and Supplementary Table **S1**  Supplementary Tables
Genes (12): TP53, C5AR2, RPA4, DCLRE1B, BMAL1, PRNP, SCRIB, PDXP, CDC25C, ORC1, ZFP36L1, MPL

Column: 41598_2022_12610_MOESM2_ESM.xlsx-Supplementary_Table_S9-Unnamed_484
Caption: of patients in the BKT cohort are shown in Table 1 and Supplementary Table **S1**  Supplementary Tables
Genes (11): PROX1, TPD52L1, PSMC4, CDK20, NABP1, CDC27, TNFRSF21, ZFP36L2, PRAMEF11, ORC2, ANAPC4

Column: 41598_2022_12610_MOESM2_ESM.xlsx-Supplementary_Table_S9-Unnamed_485
Caption: of patients in the BKT cohort are shown in Table 1 and Supplementary Table **S1**  Supplementary Tables
Genes (11): SKP1, PDCD4, RBX1, PSMC5, ORC4, AURKA, DNMT3L, TPR, AZGP1, PRAMEF6, GTPBP4

Column: 41598_2022_12610_MOESM2_ESM.xlsx-Supplementary_Table_S9-Unnamed_486
Caption: of patients in the BKT cohort are shown in Table 1 and Supplementary Table **S1**  Supplementary Tables
Genes (10): DONSON, TTK, ORC5, CCNDBP1, INTS3, STK11, NRARP, B2M, BMP10, PSMC6

Column: 41598_2022_12610_MOESM2_ESM.xlsx-Supplementary_Table_S9-Unnamed_487
Caption: of patients in the BKT cohort are shown in Table 1 and Supplementary Table **S1**  Supplementary Tables
Genes (10): HPGDS, PCBP4, IFNK, ORC6, TAF6, OVOL1, BMP4, TUBA4A, PRAMEF7, SLC2A8

Column: 41598_2022_12610_MOESM2_ESM.xlsx-Supplementary_Table_S9-Unnamed_488
Caption: of patients in the BKT cohort are shown in Table 1 and Supplementary Table **S1**  Supplementary Tables
Genes (9): NOP53, PSMD1, PAFAH1B1, PRAMEF25, UTP20, BMP7, ORC3, SMYD2, TUBG1

Column: 41598_2022_12610_MOESM2_ESM.xlsx-Supplementary_Table_S9-Unnamed_489
Caption: of patients in the BKT cohort are shown in Table 1 and Supplementary Table **S1**  Supplementary Tables
Genes (9): ANXA1, CD2AP, GLI1, PSMD2, PAX6, TCF7L2, TYMS, CTNNBIP1, STK33

Column: 41598_2022_12610_MOESM2_ESM.xlsx-Supplementary_Table_S9-Unnamed_490
Caption: of patients in the BKT cohort are shown in Table 1 and Supplementary Table **S1**  Supplementary Tables
Genes (9): GLI2, HTT, TWSG1, SPO11, PSMD3, UBE2D1, SMARCD3, BTG1, PBX1

Column: 41598_2022_12610_MOESM2_ESM.xlsx-Supplementary_Table_S9-Unnamed_491
Caption: of patients in the BKT cohort are shown in Table 1 and Supplementary Table **S1**  Supplementary Tables
Genes (10): PSMD4, BUB1, SLURP1, NUP62, SOX4, UBE2E1, GLI3, CITED1, GMNN, PIK3R4

Column: 41598_2022_12610_MOESM2_ESM.xlsx-Supplementary_Table_S9-Unnamed_492
Caption: of patients in the BKT cohort are shown in Table 1 and Supplementary Table **S1**  Supplementary Tables
Genes (10): BRCA1, RPS27L, PELI1, GLUL, BUB1B, MST1, RABGAP1, PSMD5, ANXA11, UBE2E2

Column: 41598_2022_12610_MOESM2_ESM.xlsx-Supplementary_Table_S9-Unnamed_493
Caption: of patients in the BKT cohort are shown in Table 1 and Supplementary Table **S1**  Supplementary Tables
Genes (10): MST1R, UBE2L3, HLA-G, TERF1, GML, BRCA2, PTCH1, PPP1R15A, PCM1, PSMD7

Column: 41598_2022_12610_MOESM2_ESM.xlsx-Supplementary_Table_S9-Unnamed_494
Caption: of patients in the BKT cohort are shown in Table 1 and Supplementary Table **S1**  Supplementary Tables
Genes (10): POLA2, PCNA, WEE1, CHMP1B, MVD, PTEN, TERF2, ZFP36L1, GNAI2, HMMR

Column: 41598_2022_12610_MOESM2_ESM.xlsx-Supplementary_Table_S9-Unnamed_495
Caption: of patients in the BKT cohort are shown in Table 1 and Supplementary Table **S1**  Supplementary Tables
Genes (10): PSMD8, GSPT2, STAT5B, TFAP4, WNT10B, PTGIR, GNAI3, SBDS, MYB, APAF1

Column: 41598_2022_12610_MOESM2_ESM.xlsx-Supplementary_Table_S9-Unnamed_496
Caption: of patients in the BKT cohort are shown in Table 1 and Supplementary Table **S1**  Supplementary Tables
Genes (9): DYNC1LI1, PSMD9, NR2F2, EID1, GNRH1, MYC, ZFP36L2, XPC, C14orf39

Column: 41598_2022_12610_MOESM2_ESM.xlsx-Supplementary_Table_S9-Unnamed_497
Caption: of patients in the BKT cohort are shown in Table 1 and Supplementary Table **S1**  Supplementary Tables
Genes (9): XRCC3, ATF3, HNRNPU, KIF4A, MRNIP, AURKA, SFN, TFDP1, PSMD10

Column: 41598_2022_12610_MOESM2_ESM.xlsx-Supplementary_Table_S9-Unnamed_498
Caption: of patients in the BKT cohort are shown in Table 1 and Supplementary Table **S1**  Supplementary Tables
Genes (10): ZNF318, APBB1, BTC, YWHAE, TMIGD3, PCNT, GJC2, NAP1L1, TFDP2, GPLD1

Column: 41598_2022_12610_MOESM2_ESM.xlsx-Supplementary_Table_S9-Unnamed_499
Caption: of patients in the BKT cohort are shown in Table 1 and Supplementary Table **S1**  Supplementary Tables
Genes (10): APBB2, ADAM17, CEACAM6, PTGS2, SPDYA, IFNL1, TGFB1, YWHAG, PSMD11, TUBD1

Column: 41598_2022_12610_MOESM2_ESM.xlsx-Supplementary_Table_S9-Unnamed_500
Caption: of patients in the BKT cohort are shown in Table 1 and Supplementary Table **S1**  Supplementary Tables
Genes (10): TGFB2, TUBE1, ZNF16, NCK1, APC, ANG, PSMD12, TAL1, PTHLH, CNOT6L

Column: 41598_2022_12610_MOESM2_ESM.xlsx-Supplementary_Table_S9-Unnamed_501
Caption: of patients in the BKT cohort are shown in Table 1 and Supplementary Table **S1**  Supplementary Tables
Genes (7): HRAS, CHMP1A, PSMD13, ZNF207, NDUFS4, CDC26, TGFBR1

Column: 41598_2022_12610_MOESM2_ESM.xlsx-Supplementary_Table_S9-Unnamed_502
Caption: of patients in the BKT cohort are shown in Table 1 and Supplementary Table **S1**  Supplementary Tables
Genes (8): NF1, PSME1, CCDC88B, PRMT2, ALOX15B, NUSAP1, BTG2, THBS1

Column: 41598_2022_12610_MOESM2_ESM.xlsx-Supplementary_Table_S9-Unnamed_503
Caption: of patients in the BKT cohort are shown in Table 1 and Supplementary Table **S1**  Supplementary Tables
Genes (9): PRMT1, TFDP3, TSLIG3B, TIMP2, PSME2, MTOR, ALMS1, NFATC2, BTG1

Column: 41598_2022_12610_MOESM2_ESM.xlsx-Supplementary_Table_S9-Unnamed_504
Caption: of patients in the BKT cohort are shown in Table 1 and Supplementary Table **S1**  Supplementary Tables
Genes (9): ABL1, PTEN, NKX3-1, DACT1, BUB1, ANGPT1, TUBA1A, TNF, APEX1

Column: 41598_2022_12610_MOESM2_ESM.xlsx-Supplementary_Table_S9-Unnamed_505
Caption: of patients in the BKT cohort are shown in Table 1 and Supplementary Table **S1**  Supplementary Tables
Genes (9): HSF1, LGALS9B, ZNF655, FZR1, STXBP4, TNFAIP3, DYNLT3, NMB, AICDA

Column: 41598_2022_12610_MOESM2_ESM.xlsx-Supplementary_Table_S9-Unnamed_506
Caption: of patients in the BKT cohort are shown in Table 1 and Supplementary Table **S1**  Supplementary Tables
Genes (8): HEPACAM2, TAOK3, FBXL15, HSPA1A, NME1, DYNAP, BUB1B, TOP2A

Column: 41598_2022_12610_MOESM2_ESM.xlsx-Supplementary_Table_S9-Unnamed_507
Caption: of patients in the BKT cohort are shown in Table 1 and Supplementary Table **S1**  Supplementary Tables
Genes (8): TERT, HSPA1B, BRCC3, MEIOB, TOP2B, EMC10, CRLF3, NME2

Column: 41598_2022_12610_MOESM2_ESM.xlsx-Supplementary_Table_S9-Unnamed_508
Caption: of patients in the BKT cohort are shown in Table 1 and Supplementary Table **S1**  Supplementary Tables
Genes (9): PPME1, NDRG2, HAUS3, TP53, ANKK1, TFAP4, NQO2, HSPA2, DLL1

Column: 41598_2022_12610_MOESM2_ESM.xlsx-Supplementary_Table_S9-Unnamed_509
Caption: of patients in the BKT cohort are shown in Table 1 and Supplementary Table **S1**  Supplementary Tables
Genes (8): PAGR1, EPGN, SNX9, NODAL, BIRC5, TP53BP1, GPER1, TFDP1

Column: 41598_2022_12610_MOESM2_ESM.xlsx-Supplementary_Table_S9-Unnamed_510
Caption: of patients in the BKT cohort are shown in Table 1 and Supplementary Table **S1**  Supplementary Tables
Genes (9): NOP2, TFDP2, TP53BP2, ANAPC5, CDC73, PTH1R, GRK5, HSP90AA1, CNEP1R1

Column: 41598_2022_12610_MOESM2_ESM.xlsx-Supplementary_Table_S9-Unnamed_511
Caption: of patients in the BKT cohort are shown in Table 1 and Supplementary Table **S1**  Supplementary Tables
Genes (8): CCNJL, ANAPC7, TGFA, GPX1, TP73, HSP90AB1, NOTCH1, ANKRD31

Column: 41598_2022_12610_MOESM2_ESM.xlsx-Supplementary_Table_S9-Unnamed_512
Caption: of patients in the BKT cohort are shown in Table 1 and Supplementary Table **S1**  Supplementary Tables
Genes (9): RNASEH2B, BIRC6, RAPGEF1, TPR, LCMT1, NOTCH2, HUS1, TGFB1, SYCE2

Column: 41598_2022_12610_MOESM2_ESM.xlsx-Supplementary_Table_S9-Unnamed_513
Caption: of patients in the BKT cohort are shown in Table 1 and Supplementary Table **S1**  Supplementary Tables
Genes (9): NOTCH3, SNX33, TIMP2, TRIAP1, GRN, E2F8, TSG101, HYAL1, ADGRB1

Column: 41598_2022_12610_MOESM2_ESM.xlsx-Supplementary_Table_S9-Unnamed_514
Caption: of patients in the BKT cohort are shown in Table 1 and Supplementary Table **S1**  Supplementary Tables
Genes (8): RGCC, TNF, PNP, SUN2, IFT80, TTK, FBXO31, RTF2

Column: 41598_2022_12610_MOESM2_ESM.xlsx-Supplementary_Table_S9-Unnamed_515
Caption: of patients in the BKT cohort are shown in Table 1 and Supplementary Table **S1**  Supplementary Tables
Genes (9): WEE1, PTN, NANOS2, MCTS1, KDM8, NPM1, CHMP5, RAD54B, TOP2A

Column: 41598_2022_12610_MOESM2_ESM.xlsx-Supplementary_Table_S9-Unnamed_516
Caption: of patients in the BKT cohort are shown in Table 1 and Supplementary Table **S1**  Supplementary Tables
Genes (10): BRINP3, GTSE1, FBXO7, PTPN2, WNT10B, CNOT6, NEK11, NPY5R, HIPK2, TOP2B

Column: 41598_2022_12610_MOESM2_ESM.xlsx-Supplementary_Table_S9-Unnamed_517
Caption: of patients in the BKT cohort are shown in Table 1 and Supplementary Table **S1**  Supplementary Tables
Genes (11): MAD2L1, MTA3, ID2, DTL, PTPN6, BORA, GAK, PYCARD, NRAS, TP53, WNT9A

Column: 41598_2022_12610_MOESM2_ESM.xlsx-Supplementary_Table_S9-Unnamed_518
Caption: of patients in the BKT cohort are shown in Table 1 and Supplementary Table **S1**  Supplementary Tables
Genes (11): TP73, IHO1, ATAD5, NIPBL, ANAPC11, XPC, NTF3, SMAD3, BRD7, HECW2, BAK1

Column: 41598_2022_12610_MOESM2_ESM.xlsx-Supplementary_Table_S9-Unnamed_519
Caption: of patients in the BKT cohort are shown in Table 1 and Supplementary Table **S1**  Supplementary Tables
Genes (10): NTRK2, TPR, CCNP, XRCC3, ID4, ANAPC13, SIRT7, PTPN14, CD274, RPTOR

Column: 41598_2022_12610_MOESM2_ESM.xlsx-Supplementary_Table_S9-Unnamed_520
Caption: of patients in the BKT cohort are shown in Table 1 and Supplementary Table **S1**  Supplementary Tables
Genes (11): PCGF2, UHRF1, MAX, TAOK1, CATSPERZ, TTK, PTPRJ, CEP76, DCDC1, PDGFB, NTRK3

Column: 41598_2022_12610_MOESM2_ESM.xlsx-Supplementary_Table_S9-Unnamed_521
Caption: of patients in the BKT cohort are shown in Table 1 and Supplementary Table **S1**  Supplementary Tables
Genes (11): PTPN6, DDR2, PIM3, POC1A, CXCL1, JADE1, PTPRK, ZBTB17, PDGFRB, TUBA4A, IFNG

Column: 41598_2022_12610_MOESM2_ESM.xlsx-Supplementary_Table_S9-Unnamed_522
Caption: of patients in the BKT cohort are shown in Table 1 and Supplementary Table **S1**  Supplementary Tables
Genes (11): PTPRM, CHMP3, RNF112, MARK4, INTS7, SEPTIN14, ODC1, FBXL18, SLC25A5, TUBG1, MDM2

Column: 41598_2022_12610_MOESM2_ESM.xlsx-Supplementary_Table_S9-Unnamed_523
Caption: of patients in the BKT cohort are shown in Table 1 and Supplementary Table **S1**  Supplementary Tables
Genes (10): UBE2D1, MDM4, BAX, HECA, IFNW1, OSM, GRPR, ZNF207, CTC1, CNOT10

Column: 41598_2022_12610_MOESM2_ESM.xlsx-Supplementary_Table_S9-Unnamed_524
Caption: of patients in the BKT cohort are shown in Table 1 and Supplementary Table **S1**  Supplementary Tables
Genes (11): TUBB8, WFDC1, DBF4B, UBE2E1, P2RY6, MECP2, RTEL1, GSTP1, ANAPC15, RAD1, BTG2

Column: 41598_2022_12610_MOESM2_ESM.xlsx-Supplementary_Table_S9-Unnamed_525
Caption: of patients in the BKT cohort are shown in Table 1 and Supplementary Table **S1**  Supplementary Tables
Genes (11): PEX2, CEP290, UBE2E2, ZNF655, CTDSP1, AHCTF1, GUCY2C, TMEM8B, PAK1, IGF1, MEIS2

Column: 41598_2022_12610_MOESM2_ESM.xlsx-Supplementary_Table_S9-Unnamed_526
Caption: of patients in the BKT cohort are shown in Table 1 and Supplementary Table **S1**  Supplementary Tables
Genes (11): IGF2, RTTN, NABP2, MEN1, WEE1, REG3A, CEP63, RPRD1B, OVOL2, CNOT7, MAP3K20

Column: 41598_2022_12610_MOESM2_ESM.xlsx-Supplementary_Table_S9-Unnamed_527
Caption: of patients in the BKT cohort are shown in Table 1 and Supplementary Table **S1**  Supplementary Tables
Genes (11): PAX2, BBS4, HILPDA, RAF1, ASPM, CDK5RAP3, WNT10B, GEN1, MIF, TUBA8, BRCC3

Column: 41598_2022_12610_MOESM2_ESM.xlsx-Supplementary_Table_S9-Unnamed_528
Caption: of patients in the BKT cohort are shown in Table 1 and Supplementary Table **S1**  Supplementary Tables
Genes (11): APP, PAX6, WIZ, WNT9A, DDX39B, BCHE, CEP70, OSGIN1, NSL1, CDK14, MKI67

Column: 41598_2022_12610_MOESM2_ESM.xlsx-Supplementary_Table_S9-Unnamed_529
Caption: of patients in the BKT cohort are shown in Table 1 and Supplementary Table **S1**  Supplementary Tables
Genes (11): RARA, PAX7, RAD17, XPC, SERTAD1, HMGN5, ASCL1, CUL5, IK, ABCB1, SIN3A

Column: 41598_2022_12610_MOESM2_ESM.xlsx-Supplementary_Table_S9-Unnamed_530
Caption: of patients in the BKT cohort are shown in Table 1 and Supplementary Table **S1**  Supplementary Tables
Genes (11): PIN1, RAD21, IL1A, MLF1, CDC73, RARB, XRCC3, CERS2, PBX1, CALM3, ZNF385A

Column: 41598_2022_12610_MOESM2_ESM.xlsx-Supplementary_Table_S9-Unnamed_531
Caption: of patients in the BKT cohort are shown in Table 1 and Supplementary Table **S1**  Supplementary Tables
Genes (11): CDON, YWHAE, HMGA2, RNASEH2B, IL1B, RARG, SYF2, FOXO4, RAD51, ANXA1, PKD1

Column: 41598_2022_12610_MOESM2_ESM.xlsx-Supplementary_Table_S9-Unnamed_532
Caption: of patients in the BKT cohort are shown in Table 1 and Supplementary Table **S1**  Supplementary Tables
Genes (11): FOXP3, H2AC8, PKD2, CAMK2A, MCPH1, RARRES1, YWHAG, RAD51C, KANK2, MNAT1, CXCL8

Column: 41598_2022_12610_MOESM2_ESM.xlsx-Supplementary_Table_S9-Unnamed_533
Caption: of patients in the BKT cohort are shown in Table 1 and Supplementary Table **S1**  Supplementary Tables
Genes (11): E2F8, ZNF207, SH2B1, MNT, RAD51B, PLAGL1, PLAAT4, DERL2, IL12A, ANXA2, SACK1D

Column: 41598_2022_12610_MOESM2_ESM.xlsx-Supplementary_Table_S9-Unnamed_534
Caption: of patients in the BKT cohort are shown in Table 1 and Supplementary Table **S1**  Supplementary Tables
Genes (11): CDT1, CHMP2B, RANBP1, IL12B, MLXIPL, HAS2, BTG2, MOS, PLK1, FZD3, RB1

Column: 41598_2022_12610_MOESM2_ESM.xlsx-Supplementary_Table_S9-Unnamed_535
Caption: of patients in the BKT cohort are shown in Table 1 and Supplementary Table **S1**  Supplementary Tables
Genes (9): HINFP, RB1, FBXO31, PLRG1, MRE11, RBBP4, ALMS1, ILK, TMEM14B

Column: 41598_2022_12610_MOESM2_ESM.xlsx-Supplementary_Table_S9-Unnamed_536
Caption: of patients in the BKT cohort are shown in Table 1 and Supplementary Table **S1**  Supplementary Tables
Genes (11): ASNS, HCK, TUBA1A, RBBP4, PML, CDC7, RBP4, EHMT1, ZNF580, INCENP, RNF167

Column: 41598_2022_12610_MOESM2_ESM.xlsx-Supplementary_Table_S9-Unnamed_537
Caption: of patients in the BKT cohort are shown in Table 1 and Supplementary Table **S1**  Supplementary Tables
Genes (11): POLE3, BCL2, RBBP7, CDC45, ZNF655, C2CD3, EGFL7, NEK11, ING2, EIF2AK4, HCLS1

Column: 41598_2022_12610_MOESM2_ESM.xlsx-Supplementary_Table_S9-Unnamed_538
Caption: of patients in the BKT cohort are shown in Table 1 and Supplementary Table **S1**  Supplementary Tables
Genes (11): SMIM22, POLA1, JADE1, HDAC1, L3MBTL1, RBBP8, NABP2, REG1A, LEF1, INHA, GFI1B

Column: 41598_2022_12610_MOESM2_ESM.xlsx-Supplementary_Table_S9-Unnamed_539
Caption: of patients in the BKT cohort are shown in Table 1 and Supplementary Table **S1**  Supplementary Tables
Genes (10): FSD1, FAM32A, CASP2, WDR76, REST, INHBA, HDAC2, RBL1, MZB1, POLE

Column: 41598_2022_12610_MOESM2_ESM.xlsx-Supplementary_Table_S9-Unnamed_540
Caption: of patients in the BKT cohort are shown in Table 1 and Supplementary Table **S1**  Supplementary Tables
Genes (10): HAUS3, MAD1L1, NCKAP1L, RFPL1, TUBB8B, INS, POLE2, RBL2, CD320, PHC3

Column: 41598_2022_12610_MOESM2_ESM.xlsx-Supplementary_Table_S9-Unnamed_541
Caption: of patients in the BKT cohort are shown in Table 1 and Supplementary Table **S1**  Supplementary Tables
Genes (11): INSM1, PLAC8, MSH2, SENP6, USP26, MUS81, SOX8, SENP2, ANLN, BCL6, CDC73

Column: 41598_2022_12610_MOESM2_ESM.xlsx-Supplementary_Table_S9-Unnamed_542
Caption: of patients in the BKT cohort are shown in Table 1 and Supplementary Table **S1**  Supplementary Tables
Genes (11): CEP63, SAV1, USP44, MSX1, CEP97, PLA2G2E, PDCD2, CCND1, FBXW5, INSR, ANKRD17

Column: 41598_2022_12610_MOESM2_ESM.xlsx-Supplementary_Table_S9-Unnamed_543
Caption: of patients in the BKT cohort are shown in Table 1 and Supplementary Table **S1**  Supplementary Tables
Genes (11): OPN1LW, NLE1, FZR1, CEP78, CDK5RAP3, GIGYF2, ROBO1, IRF1, MSX2, CD209, RNASEH2B

Column: 41598_2022_12610_MOESM2_ESM.xlsx-Supplementary_Table_S9-Unnamed_544
Caption: of patients in the BKT cohort are shown in Table 1 and Supplementary Table **S1**  Supplementary Tables
Genes (10): MUC1, EPC1, BCL2, NRG1, IRF6, MCPH1, ATRX, ABRAXAS1, APPL1, PDGFA

Column: 41598_2022_12610_MOESM2_ESM.xlsx-Supplementary_Table_S9-Unnamed_545
Caption: of patients in the BKT cohort are shown in Table 1 and Supplementary Table **S1**  Supplementary Tables
Genes (11): E2F8, INO80, RDX, SIRT6, RPS6KA2, DYRK3, TRIM37, HMGA2, POLDIP2, ITGB1, TAX1BP3

Column: 41598_2022_12610_MOESM2_ESM.xlsx-Supplementary_Table_S9-Unnamed_546
Caption: of patients in the BKT cohort are shown in Table 1 and Supplementary Table **S1**  Supplementary Tables
Genes (11): S100A11, MX2, CCDC69, KCNA5, FZD3, PDGFB, CCNJ, BCL2L1, BRSK1, CALR, HHEX

Column: 41598_2022_12610_MOESM2_ESM.xlsx-Supplementary_Table_S9-Unnamed_547
Caption: of patients in the BKT cohort are shown in Table 1 and Supplementary Table **S1**  Supplementary Tables
Genes (11): FBXO31, MYBL2, RFPL1, TIPRL, PDGFRA, MAP10, CUL4B, ARF1, HIF1A, CEACAM1, CAB39L

Column: 41598_2022_12610_MOESM2_ESM.xlsx-Supplementary_Table_S9-Unnamed_548
Caption: of patients in the BKT cohort are shown in Table 1 and Supplementary Table **S1**  Supplementary Tables
Genes (11): CUL4A, CCL2, MYC, NEK11, RING1, PPAT, HLA-DMB, IL23A, OR1A2, TOPAZ1, CDT1

Column: 41598_2022_12610_MOESM2_ESM.xlsx-Supplementary_Table_S9-Unnamed_549
Caption: of patients in the BKT cohort are shown in Table 1 and Supplementary Table **S1**  Supplementary Tables
Genes (11): USP17L2, BCL6, MED25, PDGFRB, BORA, GAS1, GADD45B, BTG4, HLA-DPA1, MCM8, CCL3L1

Column: 41598_2022_12610_MOESM2_ESM.xlsx-Supplementary_Table_S9-Unnamed_550
Caption: of patients in the BKT cohort are shown in Table 1 and Supplementary Table **S1**  Supplementary Tables
Genes (11): HLA-DPB1, ZFHX3, MAP9, GAS2, HAUS6, NAA10, CUL3, PDPK1, RNF2, CCL7, CENPS

Column: 41598_2022_12610_MOESM2_ESM.xlsx-Supplementary_Table_S9-Unnamed_551
Caption: of patients in the BKT cohort are shown in Table 1 and Supplementary Table **S1**  Supplementary Tables
Genes (11): ATAD5, KIF2A, GHRL, CCL23, CUL2, NDE1, HLA-E, SPAG8, RNF4, CDC7, MYOG

Column: 41598_2022_12610_MOESM2_ESM.xlsx-Supplementary_Table_S9-Unnamed_552
Caption: of patients in the BKT cohort are shown in Table 1 and Supplementary Table **S1**  Supplementary Tables
Genes (11): PGF, NUBP1, KIF11, FBXL12, CEP76, XCL1, CUL1, GAS6, HLA-G, RINT1, CDC45

Column: 41598_2022_12610_MOESM2_ESM.xlsx-Supplementary_Table_S9-Unnamed_553
Caption: of patients in the BKT cohort are shown in Table 1 and Supplementary Table **S1**  Supplementary Tables
Genes (10): TTC19, KLF11, JADE1, PGGT1B, MIIP, FZD9, KIFC1, NBN, SDC4, HLX

Column: 41598_2022_12610_MOESM2_ESM.xlsx-Supplementary_Table_S9-Unnamed_554
Caption: of patients in the BKT cohort are shown in Table 1 and Supplementary Table **S1**  Supplementary Tables
Genes (11): PPP1R9B, PIM1, ANKRD53, RPA2, KIF25, FBXL3, SPDL1, TNN, GFI1B, ATM, HMGB1

Column: 41598_2022_12610_MOESM2_ESM.xlsx-Supplementary_Table_S9-Unnamed_555
Caption: of patients in the BKT cohort are shown in Table 1 and Supplementary Table **S1**  Supplementary Tables
Genes (11): HMGB2, PHGDH, DRG1, PBLD, OFD1, KIF22, CTC1, CASP2, RPL26, PITX3, CHTF8

Column: 41598_2022_12610_MOESM2_ESM.xlsx-Supplementary_Table_S9-Unnamed_556
Caption: of patients in the BKT cohort are shown in Table 1 and Supplementary Table **S1**  Supplementary Tables
Genes (11): HMGN1, SPIN2B, TNMD, RRM2, HAUS4, PKHD1, KPNB1, KLHL22, DBF4B, GATA3, CASP3

Column: 41598_2022_12610_MOESM2_ESM.xlsx-Supplementary_Table_S9-Unnamed_557
Caption: of patients in the BKT cohort are shown in Table 1 and Supplementary Table **S1**  Supplementary Tables
Genes (10): PPM1D, TIPIN, RHNO1, RHOA, NEK2, CCL2, PLA2G1B, HMGCR, CEP290, VSIR

Column: 41598_2022_12610_MOESM2_ESM.xlsx-Supplementary_Table_S9-Unnamed_558
Caption: of patients in the BKT cohort are shown in Table 1 and Supplementary Table **S1**  Supplementary Tables
Genes (11): MUS81, L3MBTL2, NEUROD1, CENPW, BID, PLAG1, GATA6, PINX1, P3H1, HMGA1, MASTL

Column: 41598_2022_12610_MOESM2_ESM.xlsx-Supplementary_Table_S9-Unnamed_559
Caption: of patients in the BKT cohort are shown in Table 1 and Supplementary Table **S1**  Supplementary Tables
Genes (11): CEP63, MAD1L1, NEUROG1, ZFYVE19, FBXO6, SFRP1, GPR15LG, PLCG1, HMOX1, CLSPN, AURKAIP1

Column: 41598_2022_12610_MOESM2_ESM.xlsx-Supplementary_Table_S9-Unnamed_560
Caption: of patients in the BKT cohort are shown in Table 1 and Supplementary Table **S1**  Supplementary Tables
Genes (11): KIF13A, NR4A1, PPP1CB, SERPINF2, RHOB, NF2, SFRP2, FBXO5, AJUBA, CDK5RAP3, BRIP1

Column: 41598_2022_12610_MOESM2_ESM.xlsx-Supplementary_Table_S9-Unnamed_561
Caption: of patients in the BKT cohort are shown in Table 1 and Supplementary Table **S1**  Supplementary Tables
Genes (11): BLM, CEP70, LSM10, PHIP, FBXO4, HORMAD1, SFRP4, NFE2L1, HMX2, NANOGP8, PLXNB3

Column: 41598_2022_12610_MOESM2_ESM.xlsx-Supplementary_Table_S9-Unnamed_562
Caption: of patients in the BKT cohort are shown in Table 1 and Supplementary Table **S1**  Supplementary Tables
Genes (11): CCNB3, HNF4A, SETMAR, NUPR1, RHOC, PML, NKX3-1, USP47, SFRP5, UXT, HMGA2

Column: 41598_2022_12610_MOESM2_ESM.xlsx-Supplementary_Table_S9-Unnamed_563
Caption: of patients in the BKT cohort are shown in Table 1 and Supplementary Table **S1**  Supplementary Tables
Genes (11): ATP7A, CNOT2, USP44, SFPQ, CNOT12, HNRNPU, ZWILCH, SFTPD, KAT2A, CDT1, NUPR2

Column: 41598_2022_12610_MOESM2_ESM.xlsx-Supplementary_Table_S9-Unnamed_564
Caption: of patients in the BKT cohort are shown in Table 1 and Supplementary Table **S1**  Supplementary Tables
Genes (11): SFRP1, PRRX1, CNOT3, CEP192, OPN1MW, PIAS1, LAMTOR4, HOXA3, PCGF6, PLA2G2F, TMEM14B

Column: 41598_2022_12610_MOESM2_ESM.xlsx-Supplementary_Table_S9-Unnamed_565
Caption: of patients in the BKT cohort are shown in Table 1 and Supplementary Table **S1**  Supplementary Tables
Genes (11): TLR9, ATRIP, HOXA5, CNOT4, CDC14B, PPP1R10, LATS2, SHH, NUGGC, SMC1A, CXCR5

Column: 41598_2022_12610_MOESM2_ESM.xlsx-Supplementary_Table_S9-Unnamed_566
Caption: of patients in the BKT cohort are shown in Table 1 and Supplementary Table **S1**  Supplementary Tables
Genes (11): ANAPC1, HOXC10, STMN1, NAA10, ABRAXAS1, WDR13, CDC14A, AATF, SASH3, HAUS2, NOTCH1

Column: 41598_2022_12610_MOESM2_ESM.xlsx-Supplementary_Table_S9-Unnamed_567
Caption: of patients in the BKT cohort are shown in Table 1 and Supplementary Table **S1**  Supplementary Tables
Genes (11): SLC25A33, CEP85, LIF, NOTCH2, POU1F1, CDCA8, MARCHF7, CDC7, CDK10, CKAP2, HOXD13

Column: 41598_2022_12610_MOESM2_ESM.xlsx-Supplementary_Table_S9-Unnamed_568
Caption: of patients in the BKT cohort are shown in Table 1 and Supplementary Table **S1**  Supplementary Tables
Genes (11): APC, NPM1, CDC45, THAP1, POU3F2, NIBAN2, DOT1L, GEM, LIG1, SSNA1, BMI1

Column: 41598_2022_12610_MOESM2_ESM.xlsx-Supplementary_Table_S9-Unnamed_569
Caption: of patients in the BKT cohort are shown in Table 1 and Supplementary Table **S1**  Supplementary Tables
Genes (11): NPPC, PPP2CA, DYNLL1, HPGD, GFI1, BCL11B, BRSK1, STIL, GFI1B, POU3F3, LLGL2

Column: 41598_2022_12610_MOESM2_ESM.xlsx-Supplementary_Table_S9-Unnamed_570
Caption: of patients in the BKT cohort are shown in Table 1 and Supplementary Table **S1**  Supplementary Tables
Genes (11): HBP1, CDC23, SIX3, DLL4, SKI, CUL4A, HPN, CASP2, NPR2, MSTO1, LLGL1

Column: 41598_2022_12610_MOESM2_ESM.xlsx-Supplementary_Table_S9-Unnamed_571
Caption: of patients in the BKT cohort are shown in Table 1 and Supplementary Table **S1**  Supplementary Tables
Genes (11): CUL1, LMNA, GJA1, SKP1, NUMA1, MAD1L1, BMP2, PPARD, HRAS, RFWD3, RIPK1

Column: 41598_2022_12610_MOESM2_ESM.xlsx-Supplementary_Table_S9-Unnamed_572
Caption: of patients in the BKT cohort are shown in Table 1 and Supplementary Table **S1**  Supplementary Tables
Genes (11): HRG, TEX19, MED1, PPP1R9B, CCDC8, ATP2B4, NDRG4, CHORDC1, CRADD, CEP55, BMP4

Column: 41598_2022_12610_MOESM2_ESM.xlsx-Supplementary_Table_S9-Unnamed_573
Caption: of patients in the BKT cohort are shown in Table 1 and Supplementary Table **S1**  Supplementary Tables
Genes (10): PRMT1, RAB11A, AKAP8L, BMP7, KLHL22, ARL2, PPP2R1A, BMP4, TRPM4, USP44

Column: 41598_2022_12610_MOESM2_ESM.xlsx-Supplementary_Table_S9-Unnamed_574
Caption: of patients in the BKT cohort are shown in Table 1 and Supplementary Table **S1**  Supplementary Tables
Genes (11): PBRM1, WNK2, HES1, ODAM, DDRGK1, CNPPD1, CDC16, ARL3, WEE2, CEP78, FYRD1

Column: 41598_2022_12610_MOESM2_ESM.xlsx-Supplementary_Table_S9-Unnamed_575
Caption: of patients in the BKT cohort are shown in Table 1 and Supplementary Table **S1**  Supplementary Tables
Genes (11): ZPR1, BMP5, BIRC2, MLH3, ODF2, SLF1, ZFYVE19, TIPIN, LRP5, SMARCD3, PPP2R2A

Column: 41598_2022_12610_MOESM2_ESM.xlsx-Supplementary_Table_S9-Unnamed_576
Caption: of patients in the BKT cohort are shown in Table 1 and Supplementary Table **S1**  Supplementary Tables
Genes (9): PPP2R2B, SLC35F6, SND1, SLC6A4, NAE1, HSF1, ORC1, BRSK1, SOX4

Column: 41598_2022_12610_MOESM2_ESM.xlsx-Supplementary_Table_S9-Unnamed_577
Caption: of patients in the BKT cohort are shown in Table 1 and Supplementary Table **S1**  Supplementary Tables
Genes (10): CUL4B, CCNA2, SOX9, LGALS9C, PPP2R2C, GID8, MTBP, CNOT12, HSF4, OVOL1

Column: 41598_2022_12610_MOESM2_ESM.xlsx-Supplementary_Table_S9-Unnamed_578
Caption: of patients in the BKT cohort are shown in Table 1 and Supplementary Table **S1**  Supplementary Tables
Genes (10): CDC14B, DNAJB2, CUL4A, SMC1B, BMP7, PPP1CC, PAFAH1B1, PTPA, SOX15, CCNA1

Column: 41598_2022_12610_MOESM2_ESM.xlsx-Supplementary_Table_S9-Unnamed_579
Caption: of patients in the BKT cohort are shown in Table 1 and Supplementary Table **S1**  Supplementary Tables
Genes (10): BMPR1B, PID1, SPAST, KCNH5, CDC14A, HSPA1A, CCNB1, CUL3, TAS2R13, NUDT15

Column: 41598_2022_12610_MOESM2_ESM.xlsx-Supplementary_Table_S9-Unnamed_580
Caption: of patients in the BKT cohort are shown in Table 1 and Supplementary Table **S1**  Supplementary Tables
Genes (10): HSPA1B, PPP3CA, TIMELESS, SLIT3, CUL1, THOC5, TUBG2, BRCA1, PHIP, PBX1

Column: 41598_2022_12610_MOESM2_ESM.xlsx-Supplementary_Table_S9-Unnamed_581
Caption: of patients in the BKT cohort are shown in Table 1 and Supplementary Table **S1**  Supplementary Tables
Genes (10): AVP, VPS4A, BMPR2, GMNN, AFAP1L2, BRCA2, FBXL8, XIAP, PHOX2B, RUNX3

Column: 41598_2022_12610_MOESM2_ESM.xlsx-Supplementary_Table_S9-Unnamed_582
Caption: of patients in the BKT cohort are shown in Table 1 and Supplementary Table **S1**  Supplementary Tables
Genes (10): BIRC5, RPS27L, PPP5C, TUBGCP4, PPP1R9B, SNAI2, SSTR5, CCND2, LAMTOR3, AGGF1
